Paper: PMC8481886 (part 3 of 4)
Source: Rummagene, which extracts columns of genes from supplementary tables. Genes are given as human symbols even where the study used another organism, and not in the table's order.

Column: Table_2.xlsx-A_subsets-HSC
Genes (1451): A2M, AARS1, ABCA2, ABCA6, ABCA8, ABCA9, ABCG1, ABHD18, ABITRAM, ABRAXAS1, ABRAXAS2, ACKR3, ACTC1, ACTG2, ACVRL1, ADAMTS10, ADAMTS15, ADAMTS4, ADAMTS8, ADGRA2, ADGRA3, ADGRB2, ADGRE5, ADGRG1, ADGRG6, ADGRL1, ADGRL2, ADGRL4, ADH1B, ADPRS, ADSS1, ADSS2, AFDN, AFG1L, AGTR1, AK6, AK9, ALG10, ALPK1, AMPH, AMY2B, ANGPTL1, ANKAR, ANKHD1-EIF4EBP3, ANKMY1, ANKRD36C, ANKRD44, ANO4, ANO8, ANOS1, ANTKMT, ANXA8L1, AOPEP, APCDD1, APOD, AQP3, AR, AREG, ARHGAP25, ARHGEF25, ARHGEF26, ARHGEF35, ARL10, ARL15, ARMC2, ARMCX4, ARMH3, ARMH4, ARPIN, ARPIN-AP3S2, ARSL, ART4, ASPN, ATG101, ATP23, ATP5F1A, ATP5F1B, ATP5F1C, ATP5F1D, ATP5F1E, ATP5IF1, ATP5MC1, ATP5MC2, ATP5MC3, ATP5ME, ATP5MF, ATP5MF-PTCD1, ATP5MG, ATP5MJ, ATP5MK, ATP5PB, ATP5PD, ATP5PF, ATP5PO, ATP8B4, ATPSCKMT, AVIL, AZIN2, B3GALT2, B3GALT9, B3GLCT, B4GALNT4, B4GAT1, BABAM2, BACH2, BARX1, BBIP1, BBOF1, BCHE, BCLAF3, BDKRB1, BDKRB2, BEX3, BFSP1, BICRAL, BMERB1, BMP5, BMP6, BMPER, BOLA2-SMG1P6, BOLA2B, BORCS5, BORCS6, BORCS7, BORCS8, BORCS8-MEF2B, BPNT2, BRCA2, BRD3OS, BRIP1, BRWD3, BST2, BTBD8, BUD23, C11orf96, C11orf98, C16orf95, C17orf107, C19orf44, C1QTNF7, C2, C2CD3, C4B, C5orf63, C6, C6orf132, C7, C8orf88, CACNA1H, CACNA2D1, CALHM5, CAMK4, CAPN15, CARD19, CARMIL1, CARNMT1, CARS1, CASP1, CASS4, CASTOR1, CASTOR2, CAVIN1, CAVIN2, CAVIN3, CBARP, CBX2, CCAR2, CCDC102B, CCDC122, CCDC171, CCDC186, CCDC3, CCDC32, CCDC69, CCDC7, CCDC81, CCDC89, CCN1, CCN2, CCN4, CCN5, CCNE2, CCNQ, CCZ1B, CD14, CD226, CD4, CD83, CDIN1, CDK15, CDKAL1, CDKL5, CEBPZOS, CEMIP, CEMIP2, CENATAC, CENPC, CENPI, CENPP, CENPS, CENPU, CENPX, CEP131, CEP162, CEP20, CEP295, CEP43, CEP57L1, CEP83, CEP97, CERT1, CES1, CFAP20, CFAP20DC, CFAP251, CFAP298, CFAP300, CFAP36, CFAP410, CFAP44, CFAP97, CFD, CGAS, CGREF1, CHRM2, CIAO2A, CIAO2B, CIAO3, CIBAR1, CILK1, CILP, CILP2, CIP2A, CIPC, CKLF-CMTM1, CLBA1, CLEC14A, CLEC2B, CLEC3B, CLMB, CLSPN, CMTM1, CMTR1, CMTR2, CNIH1, CNNM2, CNOT9, CNTN3, CNTNAP3B, COA7, COA8, COL10A1, COL15A1, COL21A1, COL5A3, COL9A2, COL9A3, COLEC10, COLEC11, COMMD3-BMI1, COP1, COPS9, COQ8A, COQ8B, CORIN, COX7A1, CPLANE1, CPLANE2, CPTP, CPZ, CRACD, CRACR2A, CRAMP1, CRISPLD1, CRPPA, CRYBG1, CSGALNACT1, CSKMT, CTSL, CTSV, CXCL14, CYB5R5, CYBC1, CYP39A1, CYREN, CYRIA, CYRIB, CYTL1, CZIB, DARS1, DCAF1, DCPH1, DDI2, DELE1, DENND10, DENND11, DENND2B, DEPDC5, DEPP1, DEPTOR, DGKE, DGKH, DGLUCY, DHFR2, DIO2, DIPK1A, DIPK2A, DMAC1, DMAC2, DMAC2L, DNA2, DNAAF2, DNAAF5, DNAAF8, DNAI4, DNAJC28, DNHD1, DOK5, DOK6, DOP1A, DOP1B, DPH7, DPT, DRP2, DUS2, DUSP7, DXO, DYNC2I1, DYNC2I2, DYNLT2B, E2F1, EBF4, ECM2, ECPAS, EDRF1, EEF1AKMT1, EEF1AKMT2, EEF1AKMT3, EEF2KMT, EFCAB13, EFL1, EIPR1, ELAPOR2, ELK4, ELOA, ELOB, ELOC, ELP1, EML2, EMSY, ENOX1, ENTPD1, ENTPD5, ENTR1, EOLA1, EOLA2, EPHA3, EPHB6, EPRS1, ERBB3, ERBIN, EREG, ERG28, ERMARD, ERO1A, ERO1B, ESCO2, ESS2, ETFBKMT, ETFRF1, EXO1, EYA4, F10, FAAP100, FAAP20, FAAP24, FABP3, FAM111B, FAM13C, FAM151B, FAM161B, FAM162B, FAM174C, FAM180A, FAM20A, FAM227B, FAM234A, FAM234B, FAM241A, FAM47E-STBD1, FANCB, FBH1, FBXL14, FBXL22, FCSK, FDX2, FGF10, FGF7, FGFR2, FITM2, FLVCR1, FMC1, FMC1-LUC7L2, FMNL3, FMO2, FMO3, FMOD, FNDC10, FOXF1, FOXF2, FOXO3B, FRZB, FSD1L, FXYD1, GABRA2, GAL, GALNT15, GAN, GAREM1, GAREM2, GARRE1, GARS1, GASK1B, GATA4, GATB, GATD1, GATD3, GCH1, GCK, GCN1, GCNT4, GDF6, GDPGP1, GET1, GET3, GFUS, GHR, GIMAP2, GLB1L, GLI4, GLMP, GLP2R, GNG4, GOLGA8N, GOLM2, GON7, GPALPP1, GPAT4, GPC3, GPR143, GPR173, GPR20, GPR63, GPRASP1, GRAMD2B, GRIA1, GRK2, GRK3, GSDME, GSTM5, GSTT2B, GTF2A1, GTF2H2C, GUCY1A1, GUCY1B1, H1-0, H1-1, H1-10, H1-2, H1-3, H1-4, H1-5, H2AC11, H2AC12, H2AC13, H2AC14, H2AC16, H2AC17, H2AC18, H2AC19, H2AC20, H2AC21, H2AC25, H2AC4, H2AC6, H2AC7, H2AC8, H2AJ, H2AX, H2AZ1, H2AZ2, H2BC10, H2BC11, H2BC12, H2BC12L, H2BC13, H2BC14, H2BC15, H2BC17, H2BC18, H2BC21, H2BC3, H2BC4, H2BC5, H2BC6, H2BC7, H2BC8, H2BC9, H3-3A, H3-3B, H3-7, H3C1, H3C10, H3C11, H3C12, H3C13, H3C14, H3C15, H3C4, H3C6, H3C7, H3C8, H4C1, H4C11, H4C13, H4C14, H4C15, H4C2, H4C3, H4C4, H4C5, H4C6, H4C8, H4C9, HACD1, HACD2, HACD3, HACD4, HARS1, HAUS5, HCLS1, HDGFL2, HDGFL3, HDHD5, HDX, HECW1, HELB, HEPH, HERC3, HEXD, HGF, HGH1, HHEX, HIKESHI, HIPK3, HMCES, HNRNPA1L3, HOXA3, HPF1, HSD11B1, HSPB6, HTD2, HTR1B, HTR2B, HTR7, IARS1, ICA1L, ICE1, ICE2, IFT22, IFTAP, IGF1, IGSF10, IL18R1, IL20RB, IL21R, IL33, ILRUN, INAFM1, INAFM2, INHBE, INKA1, INKA2, INMT, INSR, INSYN1, INSYN2A, INSYN2B, INTS11, INTS13, INTS14, INTS6L, IPMK, IQGAP3, IQSEC2, IRAG1, IRAK3, ISL2, ISLR, ITGA7, ITGA8, ITIH3, ITLN1, ITPRID2, ITPRIPL1, JADE1, JADE2, JADE3, JAKMIP2, JCAD, JHY, JMJD7-PLA2G4B, JPT1, JPT2, KANK4, KARS1, KAT14, KATNIP, KAZALD1, KBTBD8, KCND2, KCNE3, KCNE4, KCNH2, KCNK2, KDM6B, KDM7A, KHDC1, KHDC4, KIAA0825, KIAA1328, KIAA1614, KIAA1755, KIF15, KIF27, KIF4A, KIFBP, KIRREL1, KIZ, KLHDC1, KLHL11, KLHL25, KLHL4, KMT5A, KMT5B, KMT5C, KNL1, KRABD1, KRT17, KSR1, KYAT1, KYAT3, L3MBTL1, LAMA2, LAMP3, LARGE1, LARS1, LATS1, LBHD1, LCNL1, LDAH, LDLRAD4, LGALS2, LHFPL6, LHX2, LIMS3, LIN7A, LIN9, LMNB1, LMTK2, LNPK, LOC102724023, LOC102724594, LRATD2, LRFN5, LRRC37A2, LRRC75B, LRRN3, LRRN4CL, LSAMP, LTO1, LUZP2, LY6G5B, MAB21L2, MACIR, MACO1, MACROH2A1, MACROH2A2, MAIP1, MANSC1, MAP2K6, MAP3K13, MAP3K20, MAPK8IP1, MARCHF2, MARCHF3, MARCHF5, MARCHF6, MARCHF7, MARCHF8, MARCHF9, MARF1, MARK4, MARS1, MASP1, MBNL3, MCRIP1, MCRIP2, MCTS2, MCUB, MDFI, MEAK7, MED18, MEDAG, MELTF, MEOX2, MESD, METAP1D, METTL13, METTL26, MGAT5, MIA2, MICOS10, MICOS13, MIDEAS, MIEF1, MIEF2, MIGA1, MIGA2, MILR1, MINAR1, MINDY1, MINDY2, MINDY3, MINDY4, MISO1, MKX, MMP23B, MMP24OS, MMUT, MOB3C, MOB4, MOSMO, MOV10L1, MRE11, MRM2, MRM3, MRNIP, MROH1, MRPL57, MRPL58, MRTFA, MRTFB, MT-ATP6, MT-ATP8, MT-CO1, MT-CO2, MT-CO3, MT-CYB, MT-ND1, MT-ND2, MT-ND3, MT-ND4, MT-ND4L, MT-ND5, MT-ND6, MTARC1, MTARC2, MTBP, MTCL1, MTERF1, MTERF2, MTERF3, MTERF4, MTHFD2L, MTLN, MTRES1, MTREX, MTSS2, MTURN, MYCBP, MYDGF, MYG1, MYL7, MYO15B, MYOCD, MZT2B, NAA10, NAA80, NAALAD2, NAALADL2, NAPRT, NARS1, NATD1, NAXD, NAXE, NBDY, NBPF11, NBPF12, NBPF15, NBPF19, NBPF26, NBPF9, NCBP2AS2, NCBP3, NCOA2, NCR3LG1, NDUFAF6, NDUFAF8, NECTIN1, NECTIN2, NECTIN3, NEIL1, NELFA, NELFE, NEMP1, NEMP2, NEU3, NHERF2, NIBAN1, NIBAN2, NIFK, NIPSNAP2, NKAPD1, NKX2-3, NOCT, NOL4L, NOM1, NOP53, NOTCH2NLA, NPIPA1, NPIPA5, NPIPA7, NPIPA9, NPIPB12, NPIPB15, NPIPB3, NPIPB4, NPIPB5, NPNT, NPR1, NR1H4, NRDC, NSD2, NSD3, NSG1, NSMCE3, NTAQ1, NTF4, NUDT4, NUDT4B, NUP42, NUP58, OBI1, OBSCN, ODR4, OGA, OGN, OLFM2, OLFML1, OLR1, OMG, OPHN1, OSR2, OTULIN, OTULINL, OVCA2, P3H1, P3H2, P3H3, P3H4, PACC1, PALM2AKAP2, PAM16, PATJ, PAXX, PCBP3, PCDH10, PCDHGA10, PCDHGA12, PCDHGA6, PCDHGA9, PCDHGB7, PCDHGC3, PCLAF, PCNX1, PCNX2, PCNX3, PCNX4, PCSK6, PDE1A, PDE1C, PDE3A, PDE4B, PDE4DIP, PDF, PDGFD, PDGFRL, PDK4, PDPK1, PDZRN3, PEDS1, PEDS1-UBE2V1, PELI2, PENK, PET100, PET117, PGAP4, PGAP6, PGGHG, PHETA1, PHETA2, PHF7, PHF8, PIDD1, PIERCE2, PIEZO2, PIGBOS1, PIMREG, PINLYP, PIP4P1, PIP4P2, PKHD1L1, PKP2, PLA2G4A, PLAAT3, PLAAT4, PLAC1, PLAC9, PLCB1, PLCE1, PLCL1, PLEKHA6, PLN, PLPBP, PLPP1, PLPP2, PLPP3, PLPP4, PLPP5, PLPP6, PLPPR2, PLPPR3, PLXNA4, PLXNC1, PMF1-BGLAP, PNMA8A, POGLUT2, POGLUT3, POLR1F, POLR1G, POLR1H, POLR2M, POMGNT2, POMK, POU6F1, PPFIA3, PPP1R37, PPP4R3A, PPP4R3B, PRAG1, PRDM11, PRDM5, PRDM6, PRELID3A, PRELID3B, PRIMPOL, PRKAR2B, PRKG1, PRMT9, PROK1, PRORP, PROSER3, PRPH2, PRRX1, PRSS35, PRUNE1, PRXL2A, PRXL2B, PRXL2C, PSME3IP1, PTGDS, PTGIR, PTGIS, PTH1R, PTMA, PTPA, PUDP, PUM3, PWWP3A, PXYLP1, PYCR3, PYGO1, PYM1, QARS1, QTRT2, RAB29, RAB33A, RAB3D, RAB5IF, RAB7B, RACK1, RAD51B, RAMAC, RAMACL, RAMP2, RANBP17, RARS1, RASA4B, RASGRF2, RASGRP3, RASIP1, RASL11B, RASL12, RBIS, RBL1, RBSN, RCC1L, RCOR2, RELCH, RERG, RESF1, RETREG2, RETREG3, REX1BD, RFLNA, RFLNB, RFTN2, RGCC, RGPD5, RGPD6, RGS1, RHOU, RIC1, RIDA, RIOX1, RIOX2, RIPOR1, RIPOR3, RITA1, RMC1, RMP64, RNF152, RNF168, RNF227, RO60, ROBO2, ROR2, RPL17-C18orf32, RPP25, RPS10-NUDT3, RPS6KA6, RPSA2, RSPO1, RSRP1, RTF2, RTL10, RTL6, RTL8A, RTL8B, RTL8C, RTRAF, RUBCN, RUNX1T1, RUSF1, RXYLT1, RYR2, S1PR5, SACK1G, SAMD5, SAMTOR, SARAF, SARDH, SARS1, SCN7A, SCN9A, SCX, SDHAF3, SDHAF4, SELENOF, SELENOH, SELENOI, SELENOK, SELENOM, SELENON, SELENOO, SELENOP, SELENOS, SELENOT, SELENOW, SEM1, SEMA3D, SEPTIN10, SEPTIN11, SEPTIN2, SEPTIN4, SEPTIN5, SEPTIN6, SEPTIN7, SEPTIN8, SEPTIN9, SERPINA3, SESN3, SF3B6, SFRP2, SFTPD, SGCG, SGF29, SGO2, SHFL, SHLD1, SHLD2, SHLD3, SHROOM1, SHROOM3, SHTN1, SINHCAF, SLC13A3, SLC25A53, SLC2A12, SLC30A4, SLC35E2B, SLC38A4, SLC49A3, SLC49A4, SLC60A2, SLC66A1, SLC66A2, SLC66A3, SLC68A1, SLC6A15, SLC71A1, SLC71A2, SLC8B1, SLC9A9, SLF1, SLF2, SLFN11, SLFN13, SLITRK6, SLX1A, SLX1B, SMAD9, SMIM1, SMIM10L1, SMIM10L2B, SMIM11, SMIM26, SMIM29, SMIM30, SMIM43, SMN2, SNU13, SOCS7, SOX11, SOX5, SPACA6, SPACA9, SPART, SPATA33, SPIDR, SPIN2B, SPINDOC, SPON2, SPOUT1, SPRING1, SQOR, SRGAP2B, SRGAP2C, SRPRA, SRRM3, SRSF10, SRSF2, SRSF9, ST3GAL6, ST6GAL2, ST6GALNAC3, ST6GALNAC5, STBD1, STIMATE, STING1, STK26, STMP1, STN1, STON1, STON1-GTF2A1L, STPG1, STXBP6, SUGCT, SULT1A4, SULT1E1, SUSD6, SVBP, SWT1, SYDE2, SYNE3, SYNGAP1, SYNJ2BP-COX16, SYT4, SYTL5, TAF1D, TAFA5, TAMALIN, TARS1, TARS3, TASOR, TASOR2, TBC1D31, TBC1D32, TBC1D3L, TBX20, TBX4, TBX5, TCAF1, TCEAL9, TCEANC, TCF19, TCF21, TCIM, TCP11L2, TDO2, TEDC2, TENT2, TENT4A, TENT4B, TENT5A, TENT5B, TEPSIN, TESK2, TET1, TGIF2-RAB5IF, TGM1, THAP12, TIAM2, TIGAR, TIMM29, TIMP4, TIPE3, TKFC, TLCD2, TLCD3A, TLCD5, TLE5, TLNRD1, TLR1, TLR6, TM6SF1, TMED7-TICAM2, TMEFF2, TMEM100, TMEM131L, TMEM164, TMEM176B, TMEM240, TMEM250, TMEM26, TMEM263, TMEM267, TMEM268, TMEM35A, TMEM35B, TMEM52B, TMEM88, TMEM94, TMSB15A, TMSB15B, TMTC1, TNFSF18, TNNT2, TNS2, TNXB, TOGARAM1, TOMM70, TOX, TP53I11, TRABD2A, TRAIP, TRAPPC14, TRAPPC2B, TRIM69, TRIR, TRMO, TRPA1, TRPC4, TRPC6, TSHZ2, TSNARE1, TSTD2, TTC21B, TUT4, TUT7, TVP23C-CDRT4, TWNK, TYRP1, TZMP1, UFD1, ULBP3, ULK4, UMAD1, UNC5C, UPK3BL1, UQCC1, UQCC2, UQCC3, UQCC6, USF3, USP18, UTP11, UTP25, UTP4, VARS1, VASH2, VAT1L, VCPKMT, VILL, VIRMA, VMP1, VPS26C, VPS35L, VPS50, VSIR, VTN, WAPL, WARS1, WASHC1, WASHC2A, WASHC2C, WASHC3, WASHC4, WASHC5, WDCP, WDTC1, WNT2, WT1, WWC2, XYLT1, YAE1, YARS1, YJU2, ZBED6, ZBED8, ZBTB16, ZBTB35, ZBTB37, ZBTB49, ZC3H11A, ZC3H13, ZDHHC20, ZEB1, ZFAND4, ZFP69, ZFPM2, ZGRF1, ZIK1, ZKSCAN8, ZNF100, ZNF101, ZNF112, ZNF132, ZNF141, ZNF19, ZNF221, ZNF225, ZNF236, ZNF273, ZNF316, ZNF324B, ZNF34, ZNF345, ZNF354B, ZNF383, ZNF391, ZNF420, ZNF439, ZNF44, ZNF442, ZNF454, ZNF460, ZNF485, ZNF487, ZNF491, ZNF493, ZNF501, ZNF506, ZNF516, ZNF521, ZNF525, ZNF543, ZNF546, ZNF547, ZNF551, ZNF563, ZNF568, ZNF569, ZNF570, ZNF571, ZNF582, ZNF585B, ZNF587B, ZNF596, ZNF597, ZNF607, ZNF619, ZNF624, ZNF625, ZNF658, ZNF660, ZNF665, ZNF675, ZNF677, ZNF678, ZNF687, ZNF699, ZNF701, ZNF704, ZNF713, ZNF714, ZNF717, ZNF724, ZNF736, ZNF737, ZNF749, ZNF778, ZNF780B, ZNF782, ZNF79, ZNF793, ZNF804A, ZNF81, ZNF813, ZNF814, ZNF816, ZNF821, ZNF829, ZNF844, ZNF846, ZNF850, ZNF852, ZNF875, ZNG1B, ZNG1F, ZNRD2, ZPR1, ZSCAN12, ZSCAN20, ZSCAN23, ZSCAN31, ZSCAN5A, ZUP1, ZXDA, ZXDB

Column: Table_2.xlsx-A_subsets-UdRPC
Genes (423): ABCA3, ABCA7, ABCB1, ABCB4, ABCC6, ABHD18, ABO, ACAN, ACMSD, ACOT4, ACSM3, ACSM5, ADCY2, ADM5, ADORA2A, ADRA1A, AGBL1, AIFM3, ALAS2, ALDH5A1, ALOX15B, ALPK3, ALX4, AMBP, ANKEF1, ANKRD29, ANO7, AP1S3, APOBEC3B, AQP8, ARHGAP39, ART1, ASIC2, ATCAY, ATP8A1, ATP8A2, B3GAT1, BAIAP3, BCO2, BEND5, BEX5, BLM, BMP8B, BTC, C12orf60, C16orf90, C2orf72, C6orf52, CA13, CA2, CAPN12, CATSPER1, CCDC150, CCDC154, CCDC163, CCDC177, CCDC198, CD33, CD37, CDC25C, CDHR1, CDHR5, CDKL2, CDT1, CDX1, CEP128, CEP72, CFAP46, CFAP69, CFAP90, CFAP96, CGB1, CHRDL1, CHRM4, CHST9, CIMAP1D, CIMAP3, CIROZ, CLDN10, CLDN16, CLDN2, CLDN23, CLDN7, CLEC4F, CLMN, CLTRN, CLYBL, CMKLR1, COBL, COL11A2, COL9A1, COQ8A, COX6A2, CPAMD8, CPVL, CRACDL, CRNN, CRYGS, CRYM, CST6, CTAG2, CTSV, CTTNBP2, CXCR5, CYP2A13, CYP2J2, DCAF4L2, DDIT4L, DGAT2L6, DHRS13, DMBT1, DNAAF19, DNAH2, DNAJC6, DOCK2, DOK7, DPY19L2, DRC10, DRC11, DRC2, E2F2, EFCAB12, EFHB, EGLN3, ELMO3, ELOVL7, ELSPBP1, ENHO, ENPEP, ENPP5, ENTPD2, EPHX4, ERLN, ESPNL, ESRP2, ESRRG, EVA1C, EVPL, EVX2, EXD1, FAAH, FAM110D, FAM135B, FAM53A, FBXL13, FBXO15, FCHO1, FGF22, FGF4, FGR, FOXE3, FRMD3, FRMD4B, FZD3, GAGE1, GAL3ST1, GAL3ST3, GAREM1, GCNT2, GCNT3, GDPD3, GLB1L3, GLDC, GNG7, GOLGA6L10, GOLT1A, GPR160, GPR31, GPR62, GRAP2, GRB7, GUCY1A1, GZMM, H1-4, HABP2, HMGN5, HNF1A, HOMER2, HOOK1, HOXA2, HOXC4, HOXC8, HRCT1, HS3ST1, HS6ST2, IFI44L, IGSF1, IHH, IL17REL, IL6R, ILDR1, INSYN2B, IRF6, IRX2, ITM2A, KBTBD11, KCNIP1, KCNMB3, KCNQ4, KCNT1, KCP, KCTD4, KDM4D, KIAA1671, KIAA1958, KIF17, KLF8, KLHDC7A, KLHL14, KLHL38, KLK4, KLK7, KLK8, KRTAP10-4, KRTAP8-1, LCE1E, LCN15, LGALS9B, LHX1, LY6G6C, LYL1, MACF1, MACROD2, MAOB, MAS1L, MCF2L, MCTP1, MDH1B, MESP2, MFAP3L, MGAT3, MGAT4A, MIA, MPZL2, MREG, MSMP, MT1B, MT1H, MT3, MUC4, MUCL1, MYADML2, MYCN, MYL3, MYLK3, MYO5C, N4BP2L1, N4BP3, NAP1L2, NCMAP, NELL2, NEURL2, NGEF, NKAPL, NOTCH4, NOVA1, NPFF, NPM2, NPY1R, NRCAM, NT5M, NTNG1, NUDT13, NUP210, NUP62CL, NXNL2, OCLN, ODAD3, OGDHL, OR10Q1, OR1N1, OR3A3, OR4D10, OVOL1, OXCT2, P2RX6, P2RY6, PACSIN1, PALM3, PAQR6, PARD6A, PASK, PCDHA11, PCDHGB2, PCLO, PDE6B, PDK3, PFKFB1, PGBD4, PIK3AP1, PIMREG, PITPNM3, PKIB, PKN3, PKP1, PLAC8, PLCH1, PLLP, PNMA2, PNMA8B, POU4F1, POU5F1, PPFIA4, PPM1J, PPP1R14C, PPP1R1C, PPP1R9A, PRG2, PRKAA2, PRKCQ, PRLHR, PRPH, PRSS27, PTGER1, PTPRN2, RAB17, RAB26, RADX, RASAL1, RASD1, RASEF, RDH12, REPS2, RGL4, RHBG, RHEX, RHOV, RINL, RLN2, RNF157, RORC, RPS6KA1, RPS6KA5, RRAGD, RSPH1, RSPH9, RTL5, RTP4, RUMY1, S100A1, S100P, SAMD13, SBSPON, SCAND3, SCIN, SCNN1A, SDR42E1, SEC14L3, SEC14L5, SELENOP, SEMA4A, SGCZ, SGK2, SGPP2, SH2B2, SHANK2, SHISAL1, SHISAL2A, SHLD1, SKAP1, SLAIN1, SLC13A5, SLC16A10, SLC17A3, SLC17A7, SLC24A5, SLC34A2, SLC3A1, SLC47A1, SLCO4C1, SOX2, SPACA6, SPATA31D1, SPDYE2B, SPINK13, SPRR2F, SPTLC3, SRPK3, SST, STAG3, STEAP2, STOX2, STRC, SULT1C2, SYCE3, SYNDIG1, SYT12, SYT2, TCP10L, TGFA, TLCD4, TLE6, TLX1, TMC4, TMEM178A, TMEM196, TMEM45B, TMEM74B, TMT1B, TNFRSF4, TRIM17, TRIM7, TSGA10, TSPAN7, TTC22, TTC39A, TXNDC2, UBXN10, UGT8, USP43, VSIG1, VSNL1, WDR31, WNT16, XKR4, YIPF7, ZC2HC1C, ZDHHC15, ZDHHC23, ZFP3, ZMAT1, ZNF835, ZSWIM5

Column: Table_2.xlsx-A_subsets-AF_MSC
Genes (273): ABCC8, ABCC9, ACHE, ADA2, ADAMTS16, ADGRB2, ADGRD2, ADPRH, AK8, ALOX5AP, AMZ1, ANGPTL7, ANKRD34B, ANOS1, AP3B2, APC2, APOA5, AQP10, AQP11, ARHGAP33, ARHGAP9, ARHGEF15, ARL9, ART3, ASB18, ASIC1, ATP1A3, AZGP1, BAAT, BANK1, BSX, C15orf62, C16orf89, C3orf62, CALML6, CALY, CCDC17, CCDC87, CCIN, CD300E, CDK5R1, CEACAM3, CFAP184, CHRM3, CHRNA3, CHRNA4, CIDEC, CLSTN2, CNIH3, COL20A1, CPEB1, CPNE6, CPNE9, CREB3L3, CSF1R, CSF2, CSPG5, CTSS, CYP4B1, CYP4F22, CYS1, DAGLA, DAPK2, DDX43, DEFB132, DGKB, DIPK2B, DIRAS1, DNAI1, DRC5, EBI3, ECSCR, EPHA1, EPPK1, EPS8L3, ERICH5, ESAM, EYA2, FAM107A, FAM163B, FAM174B, FAM222A, FBP2, FERMT3, FGFR3, FHDC1, FOLR2, FOLR3, FOXL2, FOXQ1, FRMD5, FYB2, GALNT18, GASK1B, GHRHR, GLIS1, GLYAT, GNMT, GPHA2, GPR137C, GPR151, GPR37L1, GRIN2D, HAPLN2, HDAC9, HLA-DQA1, HNF4A, HOXD1, HSPA1L, HTR1D, HUNK, ICOSLG, IDO2, IKZF2, IL1B, IL34, ILDR2, INKA1, JAM2, JCAD, JPH1, KCNC1, KCNJ4, KCNJ8, KCNMB4, KCNQ3, KIAA1549L, KIF1A, KLLN, KRT14, KRT15, KRT33B, KRT34, KRT80, KRT84, KRTAP2-3, KRTAP20-2, LAT, LCN10, LCP1, LGALS7, LILRB5, LMAN1L, LSMEM1, LURAP1, MAMSTR, MEGF10, MEOX1, MISP, MOBP, MOG, MOGAT3, MPIG6B, MTUS2, MUC21, MYBPC1, MYO7B, NCKAP5, NETO1, NFATC2, NOG, NPFFR2, NRN1L, NSG2, OBP2A, ODAD2, ODAPH, OPRM1, OTOP2, PABPN1L, PADI4, PAX6, PCDH11X, PCDHA5, PCDHB10, PDZD2, PGLYRP2, PGLYRP4, PHOX2B, PHYHIPL, PILRA, PKD2L2, PLCXD2, PLEKHG1, PLGLB2, POLN, PPFIA2, PPP1R36, PRH1, PRRG2, PRSS36, PRSS41, PSG11, PSG5, PTAFR, PTCHD1, PTPN7, PTPRR, PWWP3B, PXT1, RAB25, RAMP3, RARB, RASGRP1, RFLNA, RGR, RHCG, RHD, RIMS2, RNF144A, RNFT2, RP1L1, RPS6KL1, RTN4R, SAG, SCN5A, SCT, SELPLG, SH2D3A, SHC4, SIGLEC1, SKIDA1, SLC22A24, SLC34A1, SLC45A2, SLC52A1, SORCS2, SP6, SPANXA1, SPATA21, SPINK4, SPMIP5, SPNS3, STIMATE, STRA8, SYT14, SYT8, TDRKH, TENM2, TERT, TIAM1, TLL1, TLL2, TLR2, TMC2, TMEM132C, TMEM81, TMPRSS2, TNF, TNFRSF9, TNNT3, TRIM10, TSPAN11, TTC16, TTC9B, UCN2, UCN3, UMODL1, UPK1B, VSIR, VWA5B2, WFDC3, WNK4, XDH, ZAR1L, ZCCHC18, ZG16, ZNF280B, ZNF365, ZNF628, ZNRF4, ZPLD1, ZSCAN5B

Column: Table_1.xlsx-A_subsets-iMSC_UC_MSC
Caption: large common gene signature of 9966 genes but differ in tissue-type specific gene signatures (**Supplementary Table 1A**)  Subsets and GO analyses of relevant subsets of the venn diagram of fetal MSCs, iMSCs, adipose-tissue-MSCs, bone-marrow-MSCs and UC-MSCs (Figures 2 and 3). (A) subsets of genes, (B) Significant GO terms in fetal MSCs (401 genes), (C) Significant GO terms in UC-MSCs (558 genes), (D) Significant GO terms in iMSCs (374 genes), (E) Significant GO terms in adipose-tissue-derived MSCs (29 genes), (F) Significant GO terms in bone-marrow-derived MSCs (130 genes), (G) Significant GO terms in the intersection of all (9966 genes)  Click here for additional data file
Genes (208): ABHD18, ACBD5, ACOT11, ADAMTSL3, ADPRHL1, AIFM2, AKAP1, AMN1, ANK2, ANK3, ANXA8, AP1AR, APBA2, APLF, ARL6, ARSG, B4GALNT1, BCL6B, BCL7A, BOLA2B, BORCS6, BRWD3, BST2, C12orf60, C3orf22, C3orf62, CBX8, CCDC134, CCDC69, CCDC81, CCNJ, CCR9, CEP170B, CEP57L1, CHAC2, CHD7, CNEP1R1, CNOT6L, CNTRL, CNTROB, COCH, COXFA4L3, CPVL, CRACD, CWC22, CXADR, DDX20, DMXL1, DNAAF19, DNAH14, DNAJC16, DNTTIP2, DPF1, DUSP7, DYNC1LI1, EAPP, EGF, EGFL7, EIF1AD, ELAPOR2, ELK4, ELP1, EPC2, EPHX4, EPOR, ERI1, ETAA1, EXOC6B, EXOC8, F11R, FAM135A, FAM76A, FRMD3, G2E3, GAS2L1, GCH1, GEN1, GNGT2, H2BC11, H3C4, H4C5, HEATR5A, HS6ST1, IGFLR1, IL12A, INA, ING5, ITGA6, ITPKB, KCNK13, KCNMB4, KCTD1, KICS2, KIT, KNL1, KNOP1, KREMEN1, KRI1, LIN9, LOXHD1, LRATD2, LRRC8C, LYPD6, MAPK8, MED21, METTL2B, MKI67, MPP3, MYOZ1, NAALAD2, NCAM1, NDUFB4, NECTIN1, NEIL3, NLRP3, NPAT, NRGN, NUDCD1, OLR1, OOEP, OPHN1, OTULINL, PAG1, PERM1, PGPEP1, PHF7, PIK3C2B, PLA2G4C, PLEKHG5, PNPLA4, PRPS1L1, PYROXD1, RAD51B, RANBP2, RASGRP4, RASL10B, RCAN3, REPS1, RGS5, RPP25, RPRD2, RRAGD, RTN4R, SACK1H, SAMD8, SBSPON, SELENOH, SEPTIN4, SEPTIN8, SFMBT1, SHPRH, SIRAL2, SLC13A3, SLC25A32, SLC35D1, SLC4A11, SLC7A11, SMN2, SMURF2, SPAG1, STIMATE, STRA6, STX11, SUCO, SUDS3, SYNRG, TAF1A, TAF5L, TAF8, THEM5, TLR6, TMA16, TMCC1, TMCO4, TMEM120B, TMEM144, TMEM65, TMPRSS7, TOR2A, TRAM1L1, TRDMT1, TRIM7, TSN, UNC80, UTP20, WARS2, WDR5B, WIPF2, WWC2, WWOX, XYLB, ZBTB41, ZC2HC1C, ZFP69, ZNF184, ZNF268, ZNF341, ZNF417, ZNF443, ZNF491, ZNF543, ZNF597, ZNF630, ZNF658, ZNF670, ZNF679, ZNF680, ZNF792

Column: Table_1.xlsx-A_subsets-iMSC_fetal_MSC
Genes (144): ADGRL1, AFF3, AJAP1, ALOX5AP, AMBRA1, APOE, AR, ARFRP1, ARHGAP5, ARL9, BEND5, BLM, C6orf52, CCDC125, CCDC68, CD24, CELSR3, CENPI, CFAP263, CFAP45, CFAP58, CGA, CHAF1A, CLUL1, CNTNAP5, CORO1A, CRISPLD1, DENND2A, DENND3, DIPK1B, DNM1, DPH1, DPH7, EBI3, EFNB3, ETNK2, FAM151B, FCGR2A, FOXD4L4, GARIN5A, GCNT2, GMFG, GPR137C, GZF1, HDAC5, IBA57, IFT22, IGDCC4, INPP5J, IRX2, KCNE5, KCNIP3, KCNJ2, KCNK7, KCNS1, KCTD7, KLHDC9, LDLRAD3, LGALS12, LRIG3, LRP4, MAGOHB, MAPK1IP1L, MAPK8IP1, METAP1D, MFSD6L, MSLN, MYCBP, MYOZ3, MZT2B, NDP, NFKBIL1, NHERF2, NINL, NLE1, NNAT, PALM2AKAP2, PARD3, PAX8, PBXIP1, PDAP1, PDE4B, PHLPP1, PIK3R3, PILRA, PLPPR4, PM20D2, PODXL2, POLL, POU2F1, PREX1, RAP1GAP2, RBL1, RELN, RELT, RFX4, RGS14, RIMS4, RNF144B, RPP30, RRAD, SAMD5, SAMD7, SEMA6C, SESN3, SFI1, SHC4, SHISA2, SIPA1L2, SIX1, SKIDA1, SLC29A2, SLC2A12, SLC43A2, SLC4A3, SMIM43, SNAP25, SPEM2, STK33, STX18, SYCE1L, TAGLN3, TCF7, TET1, TLR4, TMEM100, TMEM201, TMEM86B, TNFRSF10C, TRIM58, TRIM62, TSPAN1, TTC7B, UMOD, VANGL2, VPS13D, VSNL1, VWCE, WWC1, ZNF335, ZNF346, ZNF423, ZNF48, ZNF507

Column: Table_1.xlsx-A_subsets-bone_marrow_MSC
Genes (86): ADAMTS7, ADPRH, ALOX15B, ANKRD20A1, ANKRD24, ATP6V1B1, ATP8B4, B3GNT3, B3GNT6, BEST1, C9orf50, CATSPERE, CBY3, CCDC146, CCN5, CD1C, CDC14C, CES1, CFAP206, CLEC4E, COL14A1, COLGALT2, CYP26B1, CYP2E1, DDX43, DLX5, DNAH1, DRD4, DYNC1I1, ECM2, ELOVL3, EXTL1, F8, FBXO16, FOXF2, FPR1, GJA5, GTF2IRD2, HAS1, HAS3, ISM1, KDM7A, KLHL25, KRT16, KRTAP1-3, KRTAP2-1, LMOD1, LRMDA, MNX1, MRAP2, MTSS2, MYOM1, NDNF, NPR3, NRN1, OAS2, OLFML1, OSCAR, P2RY6, PBX4, PCSK6, PLA2G6, PLAAT4, PROP1, RPH3AL, SH3BP5, SIX2, SLC27A6, SLC2A5, SP8, SPEF2, SPON1, SRGAP3, SUSD3, TDRD12, TGFBR1, TGM3, TMEM150B, TP63, TRIM36, TRIM69, TSPAN18, ULK4, VSIR, ZMYND12, ZSCAN12

Column: Table_1.xlsx-A_subsets-fetal_MSC_UC_MSC
Genes (137): ABCG4, AKR1B10, ALPI, ANKRD44, APOBEC3D, ARAP2, ARG2, ARHGAP4, ATAD3B, ATP1A3, BCHE, BSPH1, CARMIL3, CCDC152, CDH10, CDK16, CELSR2, CES4A, CIDEA, CIMAP2, CIZ1, CLDN1, CNNM2, CNTNAP3, COL4A6, COX11, CPXM2, CSAG3, CXCL2, CYRIA, DAW1, DSC2, ECHDC3, EID3, ENHO, ERBIN, F8A3, FDXACB1, FGD6, FOXQ1, FXYD1, GATA6, GFRA2, GLCCI1, GNG2, GOLGA6B, GPR153, GPRASP1, GSTM4, GTF2H2, HGF, HOXA11, HOXD11, HSD17B14, IFNE, IL21R, IMMP1L, ITGB3, KCNT2, KLF5, KRTAP10-2, LIMS3, LRFN5, MAGED4, MAOA, MAP10, MAST4, MATK, MERTK, MIA3, MKS1, MMP16, MT1F, MYB, NBPF15, NEK10, NR1D1, ORAI3, PARD6A, PDE8B, PLA2G4A, PLK3, PRKCE, PROK1, PRR19, PRSS3, PRSS35, PTPRR, RGPD4, RGR, RIMKLB, RPS6KL1, RUBCN, RXRG, S100A9, SCN1B, SDR39U1, SEMA3B, SERPINA10, SH3BP1, SIGLEC6, SLC2A14, SLC30A3, SLCO4A1, SLITRK4, SLX1B, SOS1, SOX30, SPIN2B, SRRM5, ST3GAL6, ST6GALNAC3, ST8SIA4, STAG3, SV2A, SYDE2, TBC1D3H, TBC1D3I, TBC1D8, THSD4, TMCO6, TMEFF2, TMEM255A, TMEM26, TMEM88, TMPRSS15, TRIM47, TRUB1, TWF1, UMPS, UNC5C, ZNF165, ZNF519, ZNF716, ZNF804A, ZNF844, ZXDB

Column: Table_1.xlsx-A_subsets-adipose_tissue_MSC
Genes (26): CHAC1, CNIH3, COL15A1, EBF2, FAM149A, FAM180A, GAS7, HOXB3, HOXB4, IL13RA2, KAT6B, MASP1, MICAL2, MMP3, MT1M, NTNG1, OLFM1, PDE1A, PRG4, PTGIR, RORA, SCAMP5, SORCS2, SYBU, TSHZ2, WNT2

Column: Table_1.xlsx-A_subsets-iMSC_bone_marrow_MSC
Genes (23): ADGRG4, C1QA, CCIN, CDC50B, CFAP184, CGB1, CIMIP4, CLYBL, EIF4E1B, HAVCR2, KANK4, LRRC15, MAP6, PI15, PLCB4, RNF212, SERPINA5, SUV39H2, SYTL3, TBC1D1, TMTC1, ZNF571, ZNF713

Column: Table_1.xlsx-A_subsets-iMSC_fetal_MSC_UC_MSC
Genes (468): ABHD3, ACKR5, ADAMTS3, ADGRG1, AFAP1L1, AFP, AGPAT3, AHSP, ALG12, ALK, ALKBH4, ANKHD1-EIF4EBP3, ANOS1, ANP32A, ANXA3, ANXA4, APOBEC3B, APOC1, AQP12B, ARFGEF2, ARHGAP11A, ARHGAP18, ARL3, AS3MT, ASGR1, ASPHD1, ATAT1, ATG2B, ATP7A, ATXN7L2, B3GNT8, B4GALT6, BACH1, BATF3, BBIP1, BCLAF3, BEX2, BFSP1, BMP8B, BRD4, BRICD5, BUB1, C18orf32, C1QTNF9B, C3orf70, C9orf72, CABLES2, CADM1, CAPN12, CBX2, CCAR1, CCDC88A, CCNE2, CCNJL, CD79B, CDC25A, CDC25C, CDCA2, CDH15, CDH20, CDKAL1, CDKN1C, CDT1, CENPQ, CENPU, CEP128, CEP57, CEP85L, CFAP141, CFD, CHD2, CIB2, CIP2A, CISD3, CITED4, CLDN20, CLN6, CMTR1, CNGB1, COL17A1, COL4A5, COPS2, COX11, CPNE2, CPSF6, CRNKL1, CTSV, CUX1, CYB5R5, CYTL1, DAB2IP, DCLK2, DCUN1D2, DDB2, DDI2, DDX11, DDX54, DEF6, DEPDC1B, DHFR, DHRS13, DIO2, DLG3, DLL3, DNAJC11, DNAJC2, DSC3, DYDC2, E2F1, EAF2, EIF4E, ELF3, EPC1, ERCC6L, ESPL1, ETHE1, ETV4, EXO1, EXOG, EYA3, F12, FABP4, FAM161A, FAM162A, FAM204A, FAM229B, FAM53A, FANCB, FANCC, FANCI, FAT3, FAT4, FBXO2, FCHO2, FOXK2, FPGS, FRA10AC1, FRAS1, FRMD5, FRZB, FUBP1, FUOM, FUT6, FZD6, FZD9, FZR1, GABBR1, GADD45GIP1, GALNT16, GALNT3, GALNT6, GAN, GCA, GINS4, GIPC3, GLI4, GMIP, GPANK1, GPATCH2L, GPD2, GPM6A, GPR3, GPR37, GPRC5A, GPRC5C, GPSM3, GRM2, GTPBP2, GULP1, H1-1, H2BC9, H3C6, H3C7, H4C11, H4C15, HASPIN, HBQ1, HDAC4, HDLBP, HECA, HEXD, HGH1, HHEX, HMGN3, HOMER1, HSF2BP, HSPA4L, IGF2BP1, IGF2BP3, IGFBPL1, IGHMBP2, IL1B, IL1RAPL1, INSM1, IPPK, ISL1, KANK3, KBTBD3, KBTBD8, KCNQ2, KIF4A, KLF3, KLLN, KMT5C, KRT8, LAMB3, LCP1, LETM2, LIFR, LIG4, LIPG, LMF1, LMTK3, LPAR3, LRP12, LRP6, LRRC45, LYSMD3, LZTS1, MAF, MAP2K6, MAPKBP1, MARK2, MATCAP1, MCAM, MCMBP, MCTS1, MDN1, MECR, MED17, MEGF9, METTL2A, METTL6, MFHAS1, MIX23, MLF1, MPP4, MRTFB, MSH2, MSI2, MSL2, MTCL1, MTHFR, MTHFSD, MXD3, MYBL1, MYLIP, NACAD, NAGA, NANOS1, NBEAL2, NCMAP, NDUFA5, NDUFAF8, NEURL4, NFKBIE, NLK, NPW, NSD2, NUP58, NXPE3, OBI1, OTUB2, OTUD3, OVCA2, PARD6G, PARP11, PCDHB9, PDE4D, PDGFRL, PDP1, PDP2, PDXK, PELI2, PFDN4, PGGT1B, PI4KA, PIM2, PIP5K1A, PKMYT1, PKN3, PLAAT1, PLEKHA5, PLS1, PLXNA2, PLXNB1, PLXNB3, PMAIP1, PMS1, PNMA3, POLM, POLR2K, POMZP3, POTEE, PPAN-P2RY11, PPIB, PPIF, PPM1H, PPP1R15B, PPP1R26, PRIM2, PRKACB, PRKCZ, PRR7, PSORS1C1, PSTK, PTGER1, PTN, PTPN3, PTPRT, PWP2, RAB11FIP1, RAB15, RAB33B, RAB36, RAC3, RAD54L, RAD9A, RAMP2, RANBP9, RANGRF, RECQL4, REEP2, REST, REV3L, RGS20, RND2, RNF112, RNF128, RNF144A, RNF152, RPS6KA1, RPS6KA5, RTF1, RTL5, RUMY1, RUMY4, SAMD14, SAPCD2, SBK1, SBNO1, SCLT1, SEC61A2, SEMA4C, SENP3, SEPTIN7, SFXN2, SKA3, SLC22A5, SLC25A29, SLC27A5, SLC29A1, SLC39A13, SLC40A1, SLC43A1, SLC45A3, SLC5A10, SLC5A12, SLC66A1, SLC6A8, SLC7A2, SLC7A3, SLC9A5, SMC6, SMCP, SMDT1, SMIM8, SMPD2, SMPD4, SNRPE, SOCS7, SORD, SOX11, SPAG5, SPATA4, SPMAP1, SPN, SPOPL, SRSF11, ST6GAL1, STARD8, STK32B, STOX2, STRBP, SUMO1, SWT1, SYNGR1, TBC1D3G, TCF19, TDP2, TEDC1, TEDC2, TFAP2A, TGFB2, THAP3, THAP4, TIPE1, TKFC, TLE3, TLNRD1, TMEM156, TMEM161A, TMEM191B, TMEM25, TMEM53, TMSB15A, TMTC4, TOE1, TOGARAM1, TOM1L1, TPGS1, TRAF2, TRAF3, TRIM51, TRMT2A, TRNAU1AP, TSEN54, TTC33, TTLL11, TTLL4, TUBA3E, TUBD1, UACA, UBE3D, UBOX5, UBQLN3, UBXN11, UCP2, VCF2, VGF, VPS50, WASHC4, WFDC3, WNK3, YJU2, YKT6, YLPM1, YTHDC2, ZBTB11, ZBTB2, ZBTB7B, ZBTB8A, ZFP1, ZFP30, ZFP69B, ZKSCAN5, ZNF155, ZNF202, ZNF222, ZNF235, ZNF286A, ZNF296, ZNF34, ZNF563, ZNF589, ZNF600, ZNF606, ZNF608, ZNF664, ZNF684, ZNF761, ZNF776, ZNF813, ZNF875, ZNG1A, ZSCAN16, ZSCAN25, ZSCAN5A

Column: Table_1.xlsx-A_subsets-UC_MSC_bone_marrow_MSC
Genes (52): ARHGAP15, ARHGEF5, ARL17A, B3GALT2, B3GNT9, C1orf210, CACNA1S, CARD9, CASP1, CCDC89, CHRNA2, CHRNB4, CORO6, CPPED1, DHRS12, FMOD, FYRD1, GAREM2, HHATL, HTRA4, HUS1, JRK, KLB, MAGEA9B, MAP7, MESD, MISP, MLH3, NIPAL2, NPL, OR2B2, OTP, PDCD1LG2, PPP1R1B, PPP4R4, PTGDS, RASA2, RASL11A, RIC1, SAMD10, SCRN2, SH2D2A, SOS2, SPEF1, SYNPO2, TCN2, TRPC4, TSLP, XRRA1, ZNF567, ZNF699, ZNF717

Column: Table_1.xlsx-A_subsets-fetal_MSC_bone_marrow_MSC
Genes (44): ADCY4, ANO9, CCDC171, CFAP69, CFAP96, CLEC3B, DPF3, EFHD1, ELN, EYA2, G0S2, GOLGA8A, GRAMD1B, GRK4, GXYLT2, HBA2, LGALS3, LGALS9B, LMTK2, MPP2, MSH5, MXI1, NFKBID, NPR3, NRXN2, OAZ3, PCDHGC3, PPFIA4, PTAFR, RASIP1, RASSF9, RGN, RSPH9, SATB1, SCX, SERPING1, SHBG, SPAG4, SPEG, SPESP1, TBX19, WDR97, ZNF135, ZNF667

Column: Table_1.xlsx-A_subsets-UC_MSC_adipose_tissue_MSC
Genes (21): ARHGAP20, ATRX, BLID, CCDC85A, CLEC14A, HOXB7, IL6ST, KCNE4, KCNS3, KDM5C, PEX26, PTPRB, RAB11B, SCAF1, SCN9A, SERPINB2, SHC3, SLC22A15, TPK1, ZEB1, ZNF641

Column: Table_1.xlsx-A_subsets-iMSC_UC_MSC_bone_marrow_MSC
Genes (76): ACOT4, ALDH5A1, ANKRD23, ANKRD6, C19orf44, CD14, CPLANE1, CPN2, CPSF4L, CYSRT1, DOP1A, DYSF, ELMOD3, ERCC6, FLRT3, FLVCR1, GHR, GIN1, HARBI1, HHAT, HSD17B6, HYCC1, ICAM1, KAT7, KIAA1586, KIF16B, KLF7, KLHDC10, KLHL33, KNCN, LYPD6B, LYST, MAPK14, MBTPS2, MEGF10, METTL18, MITF, MTARC2, NOXO1, OR2W3, PARS2, PDIK1L, PFKFB2, PFN4, PGBD2, PRAMEF7, PTCHD4, RALGPS2, SCRN3, SDC3, SEL1L, SGMS1, SHISAL1, SLC46A1, SP140L, SRCAP, TARS3, TENT5C, TIGD6, TMEM170B, TNS2, TRIM35, UBE2K, USP53, ZBED8, ZBTB49, ZCWPW2, ZDHHC11, ZDHHC20, ZKSCAN7, ZNF138, ZNF276, ZNF485, ZNF701, ZNF765, ZNF77
